Paper: PMC10073659
Source: Rummagene, which extracts columns of genes from supplementary tables. Genes are given as human symbols even where the study used another organism, and not in the table's order.

Column: Table_1.docx-0-Gene
Caption: five genes (11, 12, 18). The correlation coefficients of these genes were computed ( **Supplementary Table S1**)  Click here for additional data file
Genes (5): ABCD1, GBP2, SLAIN1, SLC15A2, TFPI2
